Paper: PMC11282803
Gene lists read by software from the paper's tables and supplementary files (Rummagene). Names were converted to human gene symbols, whatever the organism studied; row order is not kept.

Column: 10020_2024_875_MOESM1_ESM.xlsx-List_of_genes-Unnamed_1
Genes (103): IFT140 MAK AHI1 DTHD1 SCAPER ARMC9 CEP41 POC1B TCTN3 RPGR BBS7 OTX2 RP2 CEP78 KCNJ13 BBS5 RPS6KA5 CSPP1 B9D1 GDF6 CA4 BBS9 USH1C BBS4 GUCY2D USH2A CNGA3 CEP104 INPP5E BBS12 KATNIP NPHP4 CRX CEP120 ARL13B IFT74 BBS1 SAG TMEM138 TXNDC15 MYO7A B9D2 IFT80 C2CD3 CCT2 TMEM237 TMEM107 BEST1 PRPH2 SCLT1 TCTN1 CIB2 RP1 NPHP1 SPATA7 IFT54 KIAA0586 ALMS1 BBS2 RPE65 CLRN1 PRCD TULP1 CEP55 ARL3 PROM1 CEP250 SEMA4A TMEM67 PDE6D CDC42EP3 CEP15 KIF14 CRB1 CHD7 USH1G INVS FAM161A TCTN2 CC2D2A TMEM231 LRAT IFT38 ABCA4 ZNF423 IMPDH1 TMEM216 TOPORS SNRNP200 KIF7 OFD1 IMPG2 NPHP3 CABP4 RP1L1 RP9 CDH23 CNGB1 RPGRIP1 TRIM32 CEP19 BBS10 PCDH15

Column: 10020_2024_875_MOESM1_ESM.xlsx-List_of_genes-Unnamed_3
Genes (124): RP2 BBS4 INVS RP1L1 TOPORS BBS9 NEK8 PCARE BBS12 ALMS1 CDH23 ARL6 NPHP3 IFT74 ADGRV1 IMPDH1 ABCA4 TCTN1 USH1C DTHD1 CEP290 CEP19 CNGA3 BBIP1 BBS7 PRCD TMEM138 CEP104 PDE6D USH2A RPE65 SDCCAG8 IMPG2 OTX2 CEP15 RPGR SNRNP200 SCLT1 CCT2 CNGB1 CEP78 MKKS RP9 GDF6 KIAA0586 CA4 TCTN2 INPP5E WDR19 TMEM67 IQCB1 ZNF423 BBS1 CRX PCDH15 CC2D2A KCNJ13 POC1B TULP1 IFT140 BBS10 RPS6KA5 IFT38 ARMC9 AHI1 SPATA7 CDC42EP3 MYO7A CEP164 CPLANE1 IFT54 CFAP418 CSPP1 GUCY2D SCAPER PMPCA TMEM237 CHD7 BBS5 BBS2 WDPCP KATNIP TTC8 USH1G SEMA4A TMEM216 OFD1 LRAT NPHP4 SAG CEP55 CEP41 TMEM231 KIF14 C2CD3 ARL3 FAM161A CLRN1 PROM1 RPGRIP1 KIF7 ARL13B IFT80 CABP4 TMEM107 BEST1 RPGRIP1L NPHP1 WHRN MKS1 B9D2 RP1 B9D1 IFT27 CRB1 TXNDC15 TRIM32 CIB2 MAK LZTFL1 PRPH2 CEP120 TCTN3 CEP250
